Paper: PMC5794192
Source: Rummagene, which extracts columns of genes from supplementary tables. Genes are given as human symbols even where the study used another organism, and not in the table's order.

Column: ppat.1006868.s001.xlsx-S1B_Table-S1B_Table_Differentially_expressed_genes_between_IRF8-sg2_and_NC_cell_lines
Caption: cells generated from three different lentiviral transductions. Totally we identified 253 differentially expressed genes (**S1 Table**)  A. The transcription level of all the genes identified in IRF8-sg2 and NC cell lines. B. Differentially expressed genes between IRF8-sg2 and NC cell lines.(XLSX)  Click here for additional data file
Genes (237): FBXW12 TNNT1 GRIP1 PPM1J SYNPO GBP3 SOHLH2 TNFRSF17 CHRNA2 C1R PI16 FAM43A TLR3 DEPP1 HTR3A KIFC3 ABCC8 CCR7 PLAAT4 MX1 WFDC3 FYB2 HSPA6 H2BC17 PLXNA1 SCD MVK GPR18 SRGN GBP1 SMIM14 VXN APBB1 PLD1 MAP3K7CL MYL4 RHOC PLEKHA2 DAPL1 FADS1 LEKR1 CSRNP3 ARHGAP32 IGLL1 RGS3 PNOC CACHD1 BANK1 INPP1 KCNK9 SQLE FGF14 KBTBD8 MGLL VWA5A TNFSF10 TIMD4 REM2 SLC25A27 TCL1B MS4A1 MILR1 EPB41L1 ZNF283 GIPC1 TXNIP CASP10 RGS22 TMEM178B TEX14 RGS9 GPD2 CAMP TMEM273 TSPAN32 RMDN2 LY86 CCDC13 BNC2 CAPN14 ALDH1A1 ME3 DPPA2 TEKT5 INSIG1 SGCA CREB5 NRG2 ACOT9 ACTG2 LIPH NCF1 PLEKHG1 CLGN FCGR2B TFPI H4C2 SPINK2 GDAP1L1 HAL VIL1 LAIR2 ARMH1 TRIM55 PTPRG PLEKHH2 WSB1 CSGALNACT1 BTBD3 TEC VDR FAT3 FCRL1 NCOR2 CDHR3 TRPM4 C20orf202 GBP2 IFITM1 SH3BP5 FCRLB MACROD2 PALM2AKAP2 CCNB3 NRGN AGMO LAIR1 JUN H4C3 IFNB1 H3C4 BEST3 PLEKHA6 ARHGAP18 AGR2 BFSP2 DUSP26 KYNU ROBO2 ZNF385A SULF1 TASL FDFT1 KLHL3 CFP RASSF4 H1-4 CC2D2A MS4A7 LAMB3 STIM2 SLAMF7 PLB1 CHN1 AFF3 SIRPB1 CCDC144A PYHIN1 H2AC16 CDC42EP5 KLK2 IFITM2 FXYD1 CFAP299 ESPNL SULF2 RPH3A BCAS1 LRRC4B SRL FGF12 FMO3 AIM2 POU2AF2 PRAME HMGCS1 COLEC12 TRIM29 CPNE5 FCMR ITGB7 NPDC1 ALDH3B2 SYTL2 COL28A1 EVL TMPRSS15 ADAM28 SPOCD1 GSTA4 H1-5 RASGEF1B HEMGN CCL25 GIPR ZPLD1 DNAJB13 PCP4 PLEKHH1 TSTD3P CEP97 RTP4 H2BC14 ZDHHC14 SYNGR4 AOPEP OSBPL1A EPHA4 ALOX15B ARHGEF11 TAC3 DLL3 EHD3 CYB561A3 H3C11 PROM1 C3 MS4A8 HDAC9 ILDR1 FGD4 CTSB SEC16B HMGCR ADAMTS6 TLR7 FHL1 CCDC122 FADS2 LDLR FCRLA CHRNA6 LIMA1 MSMO1 ILDR2 CASP1 SERPINI1
